Paper: PMC9158261
Gene lists read by software from the paper's tables and supplementary files (Rummagene). Names were converted to human gene symbols, whatever the organism studied; row order is not kept.

Column: nihms-1799632.nxml--Dentine_MMP
Caption: Mazzoni et al., 2007, 2018; Sulkala et al., 2002, 2007; Xu et al., 2016 (**Table 1**)  Roles of dentine MMPs.Endogenous MMPs have been associated with caries susceptibility and dentine repair potential. Evidence indicates that MMPs are not redundant proteins with interchangeable functionsMMP-2MMP-3MMP-7MMP-8MMP-9MMP-13MMP-14MMP-20MMP-23MMP-25
Genes (9): MMP13, MMP14, MMP2, MMP20, MMP23B, MMP3, MMP7, MMP8, MMP9
